Paper: PMC5514474
Gene lists read by software from the paper's tables and supplementary files (Rummagene). Names were converted to human gene symbols, whatever the organism studied; row order is not kept.

Column: 12885_2017_3482_MOESM2_ESM.xlsx-Sheet1-Unnamed_2
Caption: First, we targeted promoter CpG islands with overlapping regions from 1000 bp upstream to **2**  Summary of candidate genes from Methyl-Cap sequencing and cDNA microarray data. (XLSX 24 kb)
Genes (138): ZNF549, ERN2, ME3, CNRIP1, SLC26A2, CFAP65, ZNF879, SLC16A11, BMERB1, SYBU, ALDH1L1, UNC80, TEKT3, KIF19, RASL11B, SCARF2, ACSL6, ZNF415, BASP1, SOX17, CCDC85A, PNMA8A, NDNF, DCHS1, PDK4, FRAT1, SLIT1, ITGA4, MYLK, AKAP12, C7orf57, SLC2A11, ST8SIA5, KLF2, PKN3, GATM, CCDC39, DZIP1L, ZIK1, CSMD1, RUBCNL, ADAMTS8, DYDC1, RSPH9, TFCP2L1, RERG, COCH, ARHGAP44, ADCYAP1, ADHFE1, ZNF154, ZFP36, PTGER2, DNAI2, ATOH8, APBA1, SLC60A1, HACD4, ZFP82, CCDC181, FRZB, DRC1, RADIL, SPATA6, RUNDC3B, BANK1, DOK7, RIIAD1, CIMIP2C, SPOCK1, C1orf115, ZNF671, ANO5, RELN, EFHD1, TIGD7, RRAD, ACADL, PRUNE2, MAP6, CFAP276, CHP2, CFAP20DC, ALOX15, KCNJ12, LRRC71, CORIN, ATP1B2, NTNG1, NT5E, RSPH14, GALNT16, CDO1, ARFGEF3, DAW1, RSPO1, CLIC6, COL14A1, DNER, PLAC9, ZNF214, DRC11, BMP3, JAM3, ASTN1, CMTM8, SLC4A8, KL, MPV17L, DOK6, CLDN11, ZNF470, LRRC34, SHISA3, SMOC2, PER1, INPP4B, ZNF347, RECK, OTUD1, ADGRA2, TRPC1, CRACR2A, MYH11, SNAP91, HHEX, LRRC10B, SCRN1, LY6H, RIPOR2, MYCBPAP, ECI2, CR2, CADM3, ADCY4, GPER1, MATK, ZNF83
